Gene lists read by software from the paper's tables and supplementary files (Rummagene). Names were converted to human gene symbols, whatever the organism studied; row order is not kept.

Genes (407): EBPL, CTNND2, PPP1R12A, EBF2, NPHS2, MATN2, XPO1, SHOX2, C10orf143, IRS2, CTH, ZNF777, PBX1, OCLN, CMTM7, ALCAM, MDFIC, LRMDA, RGS20, PRKAG2, SLC45A4, PPP2R5A, CEBPD, ZPLD1, SMYD3, PFKFB2, SLC16A7, SH3PXD2A, NT5DC3, PCP4, QKI, MYH15, EDIL3, ZNF618, OSBPL10, HNRNPD, SHC1, EDARADD, DOP1B, EPHA3, YAE1, WNT3A, GCNT1, RPAP3, SOCS2, RASSF5, CP, MKLN1, ST3GAL1, SRD5A3, SNAP23, C9orf72, SYBU, FOXC1, NAMPT, GTF3C4, GSTA4, MAPK13, JDP2, QSOX1, BLM, KIF1B, TRERF1, MMAB, SLC17A4, STK38L, SEMA3D, CLDN14, PLA2G4A, DHX36, SEMA6D, FBXO28, HMGCS2, CD47, PRPS1L1, PIP4P2, MRPL19, PTGER4, SINHCAF, GOLGA4, AK8, MCM2, IRX3, HCN1, ABHD12, CSRNP3, ELF3, ROBO1, LYSMD1, DDX55, UACA, PTPRR, PREX2, RIT1, NDRG1, S100A6, EML1, ID4, PLPP3, LRRC49, WDFY1, RFTN1, CAMK2D, FRAS1, CLEC18B, ZC3H15, SH3BP5L, HSD17B3, XPR1, DENND1B, PDCL3, MINDY4, NEDD4L, UBE2Q1, NOCT, PEX3, MAP2K6, NCOA2, RGS2, DNAH14, MARS2, CHODL, MTERF1, SORL1, RPRD2, PPP1R3B, INPP4B, CDC14C, BPGM, RNF24, CRACD, NFKBIZ, GABRB3, CNNM2, UHMK1, LCORL, NECTIN4, WWC1, PLEKHA2, IER5, ADGRL2, KIAA0586, MRFAP1L1, SENP6, HK1, GOLGB1, GRHL2, ZNF678, VPS37D, NPY, SLC60A1, ADPGK, NKX3-1, ATXN1, TAF1A, PAG1, TMEM45B, ARFGEF2, UTRN, ADRA2A, NELFCD, SLC38A4, FAM81A, AKAP12, NECTIN3, ETNK1, GBA3, TOR1AIP2, IGF1, GATAD2B, FHOD3, DLD, NCALD, CRBN, ATP12A, CCDC28B, ZNF783, CEMIP2, AGTR1, HACD2, LAMP3, EXTL3, CTNNAL1, ZNF268, SEMA4F, IGFBP3, C1orf21, NSD3, VGF, PUS1, GOLT1A, NMNAT3, IZUMO2, SRPRB, CTSZ, MAF, DERL1, TTC31, EPDR1, LHX9, GPR63, NR3C2, RHOU, PXYLP1, ADRB2, SPATA6, SPOCK1, SNX4, AGTRAP, NACA, POLL, SLC6A15, BCAS3, DUSP10, DLG2, AGO2, SLC45A1, SAMD5, CD46, ELF5, DCTN6, MPZL1, TEAD3, IGFBP7, RBM18, NECAB1, DDC, DGKG, KIAA0319, TOB1, TCIM, ZBTB10, LARP6, KRT18, CHST15, EPHX1, PPIC, SCIN, TSEN15, FAM174B, RIPOR2, UGP2, AUTS2, THBS1, RFWD3, RPL32, NUDT7, ZNF385A, PCTP, CEP57, CDH7, SCAND1, SCNM1, PFKP, PRKAR1A, TNS3, C3orf80, PELI2, C1orf116, ELAC2, RTN4, IL10, ACSL3, TFB1M, PTK2B, UBE3C, TGFBR3, FECH, PHF21A, FAM20B, BCAR3, MMP16, LMTK2, RAD54L2, SEMA3C, RTN1, TSPAN5, ALG10, PPTC7, ZBED6, CLN8, AHR, RAB11FIP2, GPR26, CTSO, DIP2B, NID1, TSPAN8, ARMH3, JPH1, ARHGEF2, PRIM2, RNF20, SMAD3, MBOAT2, CCT6B, TBL1XR1, PACC1, ETV5, DIABLO, WSB1, EXOC2, CHAC2, TWIST1, HNF4G, TPK1, RABEP1, MSR1, WNT10B, SKA1, PIP4K2C, TRIM24, NUCB2, SMYD2, LGALS8, ENTPD4, BAIAP2L1, MSL3, LYSMD2, NEDD1, MATR3, EEF2K, PDE6B, BRINP3, FOXO3, ABCA1, RNF220, KIF24, ARL4A, UBE2H, ASAP1, GRAMD1C, SPOCK3, VAV3, LPGAT1, SELENBP1, CCNG2, TOM1L1, NLGN1, KCNMA1, PLXNA2, GRM3, SRPK1, MSI1, MTMR9, FRMD4A, FOXP1, DYNLL2, PPP2R2A, HOPX, FAM178B, CLMN, DCTD, FAM110B, TMC1, ATP1A2, TMEM39A, ACACB, RETREG1, KCNK2, SLC45A3, MINDY1, TXNDC11, GPRC5A, PYCR2, C9orf152, TNFSF4, RPS6KC1, NPR3, UPP1, ABCB10, TRAK1, PTGS2, GLI3, WWP2, MYO6, SLC25A37, KRT19, ZCCHC17, FSCN1, TAFA2, NTS, TOX, DUSP23, TCHP, DUT, PSD3, MEX3C, CLSTN3, ICA1, FIG4, PACSIN2, RAPGEF2, MTARC1, LARGE1, ZFP36L1, ERP27, SLFN11, ST3GAL5, NUP35, ZBTB20, MTSS1, DTNBP1, N4BP1, MAFB, NEK10, RNF150
Column: oncotarget-08-30328-s002.xlsx-SI02_Gene_symbols-421_ChIP-Seq_H3K9me1_2_AR_differential_expression_upon_KDM3A_or_AR_knockdown

Genes (251): JDP2, KCNMA1, HK1, DLD, SLC60A1, BAIAP2L1, ADRB2, TNS3, TRAK1, LRMDA, VPS37D, MSR1, DLG2, UBE2H, SLC17A4, ACACB, WWC1, MCM2, ALCAM, ADPGK, SLC45A3, DCTD, MAP2K6, HNRNPD, GRHL2, ADRA2A, CEP57, LPGAT1, KCNK2, NDRG1, SRD5A3, ROBO1, MTERF1, BLM, RFWD3, JPH1, TRERF1, NAMPT, EDARADD, MRPL19, CD46, TBL1XR1, FAM20B, ZNF385A, IGFBP3, PREX2, TOB1, GTF3C4, MSL3, VAV3, NLGN1, NPR3, CCT6B, SLC6A15, PBX1, FAM178B, DUT, ABCB10, DUSP10, PLEKHA2, RASSF5, RAB11FIP2, ELAC2, RPL32, EXOC2, EEF2K, FHOD3, FBXO28, ZBTB10, ZNF618, NSD3, LYSMD2, C9orf152, GOLGA4, GBA3, CHAC2, CMTM7, ZFP36L1, PTK2B, PTGER4, FSCN1, TMEM39A, CLDN14, FAM81A, NR3C2, PUS1, SCAND1, SELENBP1, PIP4P2, MAPK13, RGS2, CRBN, POLL, MMAB, YAE1, TAF1A, ZNF777, PDCL3, RGS20, DGKG, TSEN15, PFKP, GOLGB1, OSBPL10, NID1, EPHA3, KRT19, ICA1, C10orf143, WWP2, NT5DC3, MSI1, SKA1, ACSL3, FRMD4A, VGF, C1orf21, RTN1, NEDD4L, MBOAT2, LRRC49, SOCS2, RNF220, ETNK1, DUSP23, SMAD3, CTH, ALG10, FOXO3, MTARC1, XPR1, IGF1, SLFN11, CRACD, GABRB3, IRX3, MEX3C, NEDD1, FAM174B, NKX3-1, HACD2, NTS, CHST15, NUDT7, IER5, AKAP12, RHOU, PRIM2, HMGCS2, RBM18, ZNF678, RPAP3, ID4, DCTN6, TCHP, NPY, SYBU, ZNF268, CHODL, THBS1, SNX4, ZCCHC17, EML1, DDX55, ASAP1, ARHGEF2, MAFB, NECTIN4, RNF20, C1orf116, LGALS8, BCAR3, ABCA1, CLMN, PXYLP1, SLC38A4, GCNT1, LAMP3, PHF21A, SCIN, SMYD3, PDE6B, LYSMD1, NECAB1, SLC25A37, C3orf80, CTNNAL1, EPDR1, HOPX, PEX3, PACSIN2, LARP6, DDC, MDFIC, ELF5, RETREG1, SH3PXD2A, DTNBP1, NPHS2, TFB1M, UACA, NELFCD, DHX36, MYH15, NACA, CAMK2D, MAF, NMNAT3, TRIM24, FAM110B, ERP27, UGP2, MARS2, MATR3, FOXC1, SINHCAF, SMYD2, PFKFB2, CTSO, MINDY1, GRAMD1C, ADGRL2, TNFSF4, ABHD12, XPO1, HNF4G, DIABLO, ARFGEF2, MINDY4, WNT10B, ARL4A, SENP6, SRPK1, TOR1AIP2, TOM1L1, CD47, SORL1, SPOCK1, ZC3H15, RPRD2, AUTS2, PRKAG2, CEBPD, TTC31, PYCR2, MATN2, PPTC7, S100A6, INPP4B, EBPL, FECH
Column: oncotarget-08-30328-s002.xlsx-SI02_Gene_symbols-260_ChIP-Seq_H3K9me1_2_AR_differential_down_regulation_upon_KDM3A_or_AR_knockdown

Genes (197): TCHP, MINDY1, ZNF777, FHOD3, VPS37D, LARP6, CAMK2D, SLC17A4, PUS1, SNX4, TRERF1, DIABLO, NTS, FAM174B, NT5DC3, TNS3, RNF20, NPY, TOR1AIP2, MAFB, IGF1, ADGRL2, EBPL, FAM110B, NECTIN4, LGALS8, WWC1, SLFN11, SELENBP1, LYSMD2, DTNBP1, SPOCK1, ABCA1, RBM18, CHST15, RNF220, NECAB1, PACSIN2, DDC, UBE2H, SLC45A3, SRD5A3, GBA3, DHX36, NUDT7, NMNAT3, HMGCS2, FAM20B, PLEKHA2, C1orf21, GTF3C4, MYH15, GOLGB1, ACSL3, CLMN, CRACD, PIP4P2, NR3C2, MINDY4, SLC6A15, NAMPT, MRPL19, PRKAG2, KRT19, SMYD3, ADRB2, RGS2, LRRC49, MAF, MATN2, RAB11FIP2, S100A6, SCAND1, SMYD2, SRPK1, FRMD4A, POLL, IGFBP3, ELAC2, SINHCAF, CD46, KCNMA1, UACA, GOLGA4, DCTD, PDCL3, TRIM24, EPHA3, WWP2, MBOAT2, SENP6, CEBPD, SLC60A1, LRMDA, DUSP23, RGS20, CRBN, PDE6B, TRAK1, MMAB, C9orf152, ZFP36L1, ZNF618, NKX3-1, MATR3, FOXO3, BAIAP2L1, LPGAT1, TOB1, PFKFB2, ETNK1, NEDD1, ARL4A, MSL3, NEDD4L, NACA, EPDR1, MAPK13, NSD3, JPH1, SOCS2, EEF2K, MTERF1, CCT6B, BCAR3, CMTM7, MSR1, INPP4B, CLDN14, MEX3C, RETREG1, GRHL2, PFKP, PTK2B, MSI1, TBL1XR1, FSCN1, KCNK2, ARHGEF2, RPAP3, CTSO, PXYLP1, HOPX, ZNF385A, C1orf116, ELF5, JDP2, HNRNPD, RFWD3, ROBO1, RPRD2, ASAP1, ERP27, ACACB, ABHD12, SCIN, EDARADD, SH3PXD2A, ID4, UGP2, ZC3H15, DUT, RPL32, AUTS2, CEP57, IER5, ICA1, MDFIC, DLD, NDRG1, ARFGEF2, ABCB10, LYSMD1, RASSF5, TTC31, SMAD3, HNF4G, VAV3, FOXC1, RTN1, DCTN6, OSBPL10, ALCAM, THBS1, EXOC2, PBX1, CHODL, ZCCHC17, SORL1, PHF21A, FECH, FAM178B, EML1, HK1, GABRB3, FAM81A, PPTC7
Column: oncotarget-08-30328-s002.xlsx-SI02_Gene_symbols-203_ChIP-Seq_H3K9me1_2_AR_differential_down_regulation_upon_KDM3A_knockdown

Genes (44): CNNM2, C1orf21, THBS1, TMEM45B, PPTC7, ST3GAL1, EEF2K, PTPRR, NEDD4L, ENTPD4, SLFN11, BPGM, HNRNPD, NFKBIZ, WSB1, ELF3, ACSL3, CEMIP2, IGF1, ASAP1, KCNMA1, PTK2B, INPP4B, NKX3-1, WWC1, SPOCK1, NT5DC3, KRT19, GSTA4, MAFB, ZFP36L1, TNS3, RGS2, SEMA3C, NECTIN3, MBOAT2, SLC45A3, PPP2R5A, TCIM, PUS1, MTMR9, JPH1, RFTN1, MMAB
Column: oncotarget-08-30328-s002.xlsx-SI02_Gene_symbols-45_ChIP-Seq_H3K9me1_2_AR_differential_expression_upon_KDM3A_and_AR_knockdown

Genes (1373): CNN3, NASP, PCDH7, HNMT, MRPS14, PABPC4L, ACSL3, TTC3, TFAM, CUEDC1, MATK, SYF2, PNO1, ZNF254, NET1, STK16, SMU1, SCGB1D2, IFTAP, ST8SIA4, JPH1, PGM1, PFKFB2, PUS7L, TENT2, PRKDC, MIX23, CEBPB, PTMA, CD8A, YWHAE, DYRK4, SPTLC2, SBNO2, ARHGEF3, AR, HERC6, RPL29, TBCA, RDH10, MATN2, DLD, NUDT3, GALNT10, RPRML, EPSTI1, NUFIP1, TBC1D8, FAM89A, ZNF680, ARV1, RWDD3, RAP1GDS1, CHST15, CLDN23, CREG1, HEATR5A, AK2, ALDH3B2, C1orf115, TBCC, ESPNL, LIMK1, PDAP1, BBS1, SYK, THAP11, HEMK2, ATAD1, CASP7, TOP1MT, MAPK13, TCHP, MAP3K4, NMNAT3, BST2, EEF2KMT, MRPS30, RAB11A, TUG1, SELENBP1, RNF8, ABCC5, DOCK7, UTP14A, ASXL1, NIT2, TGIF2, PRRX2, CBLL1, TNC, TACC2, VAV3, HSCB, MYD88, ABLIM1, OCIAD2, SLC35F1, PIK3CB, RIN2, DYNC1LI2, SKIC3, ICA1, BCL10, NDRG1, COCH, KLHDC8B, QDPR, FECH, GSDME, ARHGAP10, IFRD2, CRISPLD2, RAI14, FKBP5, ATP1A1, CAMK2N1, FDFT1, DNAJC13, PACSIN1, ADA, DEGS2, HES6, PON1, CX3CL1, NMD3, COPG2, RRM2B, SF3B1, CUL5, SLC2A4RG, SAR1B, PTPN2, PLA2G3, TIPRL, AKR1C2, G3BP1, IQSEC2, KIAA1191, SLC31A2, THUMPD1, OSBPL8, EFNA1, MRPL15, NEDD1, GALM, SUSD2, TRMT11, HTR6, SDCCAG8, CCDC136, SMYD2, ALOX15, NECAB1, NETO2, INMT, LDLR, VIPR1, THOC7, MAP2, ASGR1, EFEMP1, RRBP1, POLR3H, MINDY4, PTPN3, DOCK8, DNAL1, CCT2, FRMD4A, C14orf93, YARS2, LIPC, YY1, WWP2, SLC44A2, TSC22D1, PARVA, SCG3, GTF2IRD1, RPS29, RNF220, EPDR1, OTULINL, RERG, SERTAD3, ATP6V0D1, FABP6, HDAC2, TRIP13, ATXN3, TWF2, TCERG1, CAV2, PLIN2, FUBP3, MYO5C, LSM4, SRRM1, TCP10L, IMPACT, SRI, PBLD, DPYSL3, NAMPT, RDM1, ZFP36L1, ZDHHC1, CUL4A, DCTN6, CCNG1, FEZ2, PRKCZ, CD46, API5, BPNT2, HLA-F, SMARCA4, PCNP, ZNF438, RBM39, WASF3, TBPL1, GMPR, ANKRD34A, TSLIG3A, PRC1, PTGER1, LRRC49, SLC38A1, ELL, PTPN21, IL13RA1, SIAH1, PDCL3, SINHCAF, FAM178B, PDCD2, NIBAN1, AIF1L, SLC16A14, PCOLCE2, DIABLO, LONP2, CLIC3, PAPOLA, CCDC50, ZNF717, MAPKAP1, DSTN, MCCC1, F3, ABLIM3, INPP4B, AMACR, ABCG2, ZNF467, ITPRIPL2, AZGP1, USP4, TOMM70, SPDEF, EPHA3, CA12, CLEC2D, USP18, PBX1, ARFGEF3, ELOVL6, BZW2, SUCLA2, UGP2, HMGN2, FBXO4, NAP1L1, UBE2V2, EMILIN2, CNKSR3, TXN, NECTIN4, GSTZ1, ARHGEF7, ANK3, CXXC5, SUB1, TOB1, TSPAN31, HSP90AA1, SUCLG1, LYSMD1, VTI1B, LGI2, MSI1, GAL, PSTPIP2, RPRD2, TTC8, HSD11B2, NOS3, SLC35F2, FABP7, NUB1, LYSMD2, SRPK1, CSNK1A1, SNX3, TMEM18, CD44, USP46, TP53INP1, DLX3, TXNDC15, C1QTNF1, PDE5A, VEGFC, TPD52L1, PDE9A, SNX4, IFIT2, DHX36, RBM18, FBXO45, NR3C2, OIP5, SMAD7, EEF1AKMT1, KCNK2, SFXN5, KIF5B, ITSN1, RNF187, CLASP2, MSL3, SENP6, RILPL2, SLFN11, PBRM1, PRPH, STX8, EXOC2, NFKBIA, ATAD3B, OMA1, ROBO1, GCSH, EIF2AK1, PLPP1, ATP6V1G1, MRPL19, TPM1, LARS2, JPT1, AK3, TRIM24, ZMYND12, CYP2E1, SHD, RHOBTB3, GPR162, DDX10, AP1G1, SLC17A4, TEAD4, KLK2, LONRF2, PTPN6, BCHE, ISCA1, RIOK1, LPIN1, H1-10, TOB2, NFIX, LAT2, NARS2, STAT5A, PRPS2, ARHGAP17, DPH5, LMO4, MRPL32, VPS37B, ZNF140, CNOT6, MXI1, ZNF362, RGS10, CCDC59, CELSR3, ZNF473, CALML4, GABRB3, FYN, RAB25, NKX3-1, MTUS1, ELOA, MMEL1, NBAS, KRR1, KLF10, MLKL, DHX40, FAM13B, SLC30A9, USH1C, MPRIP, KRT80, ERGIC1, MAP2K1, ETS1, GRTP1, FGL1, ANKMY1, CANX, AP3M2, DPYSL2, DDX59, NUDT7, CHKA, THBS4, THAP4, VIL1, CEP63, ABCA1, ASAP1, TM6SF2, DLG5, SMOX, PLEKHH1, ARHGAP24, PFKP, TXNDC16, CHURC1, RSL24D1, NDUFB3, MAPKAPK5, SHARPIN, CLGN, HIF1A, MAD2L1BP, CYP1B1, CFAP97, CLRN3, NTS, ZNF385A, RASL11A, MKKS, AMD1, CYB5A, SERPINB6, PAK2, EDARADD, NUCKS1, HTRA1, HSPA4, KLK3, PPM1A, RC3H2, PACSIN2, MSRB2, CTCF, CROCC, ANXA2, STAP2, GATC, MEX3C, FOXP4, CTTN, FHIT, NSD3, ERMAP, MAFB, CFAP36, CRBN, RCL1, THRA, ARID1A, NUDT2, CYREN, ACSF2, KDF1, CWF19L2, STAT6, VCL, ANKRD1, DNAAF10, NEDD4, RMI1, RRAGD, XPO5, ZBTB16, FNTB, CMTM3, CFAP298, EPS8, GPSM1, OR9Q2, TSGA10, POLR1E, C18orf21, RCN1, AKAP10, MAD2L1, ABCC6, VHL, VCX, MAF, NEGR1, SLCO2A1, LRRCC1, FKBP4, CEP57, KCNK1, TOR1AIP2, MB, NRBP2, FH, GRIN3A, BUD13, USP9X, GRM8, NELL2, ACACB, KRCC1, EGFR, TRIP4, RETREG1, SPINK4, GRSF1, FUT4, VCF1, NEK6, YWHAG, PRSS23, NME2, STK3, EBPL, DDIT4, ELL2, ANXA9, MTFR1, ATOH8, RASSF9, ANO6, TMOD2, CEP15, SMAD4, SNAP29, MED24, MTA3, GOLGA4, EEF2K, SLC16A6, LAP3, PLPP6, SORD, CTSO, UBAC2, RPL7L1, TJP2, LPL, IFT38, RORC, PPIF, PNMA2, ECPAS, ZMYND11, C4orf33, GUCY1A2, PTK2B, FAM184A, SLC44A1, CRABP2, ADGRF5, ABCC4, SUMF2, PHF21A, CHERP, PCMTD1, PYM1, SFT2D2, CCT6B, ALKBH8, TRAK1, ITM2C, ZC3H7A, AFAP1L2, TOP2A, DDX24, NDUFA13, FMO4, RPL36AL, IGFBP1, SLC25A13, MACROH2A2, AMHR2, TDRD3, DUSP2, HMGCS2, DHRS2, TUB, SOD3, ST8SIA1, PRELID3A, CALD1, KCTD3, GPR150, MARCKS, UQCRB, KIF12, VOPP1, CD24, BAZ1B, TMPRSS2, AIMP2, RPAP3, PPM1E, SLC30A1, TLE2, CLDN1, TCEA1, FAM174B, BTG1, SCP2, DOHH, CYP2C8, PEPD, MTBP, TMC5, GHR, ARPP19, CRYZL1, PXYLP1, SCAND1, MTERF1, POLL, MBTPS1, RARS2, MAN1C1, ASAP3, EXOSC2, RGS20, TGFBI, EPHX2, RPL8, DENR, EMP1, ZNF618, NRCAM, MRPS5, MRPL1, IDH2, SNAPIN, ASF1A, HK1, DMAC2, KCNIP3, SPAG16, SCNN1A, OSTC, DIS3L, KHDC1, MAP1B, GARRE1, WASL, PRKCD, BAIAP2L2, C18orf54, DGUOK, BTBD7, ZNF425, FZD4, AVEN, CFAP300, SLC43A2, GLYATL2, COPS7B, FHOD3, OSBPL5, THBS1, CACNB3, COLEC12, FER, MYL9, RPL39L, ITPR3, MCRIP2, TMEM44, DEF6, RFX5, RUVBL1, C6orf52, TRIM44, RBM43, SYPL1, SEPTIN7, MAP7, PFKFB3, MEST, LANCL2, LDHD, RPS15A, PLAAT3, HECA, MPND, CDC42EP1, C5, ARHGEF16, PLEKHA2, SPATA20, CERK, TTC16, PTP4A3, CAMK2B, SORBS2, FAM111A, MSRA, EHF, MOCS2, VRK3, FAM110B, CRISPLD1, RCAN3, ZFP1, SNX6, HERPUD1, USP22, EML1, SSB, CPNE8, PLAT, SUCLG2, AKR1C3, HABP2, SUSD1, MKRN1, FAM81A, RAB3IP, HNRNPF, NEFH, RAB12, MYH15, NT5DC3, MINPP1, ARHGEF2, SEL1L3, GLIPR2, ATP5PO, LMNB1, HERC5, SH3PXD2A, NME5, SETMAR, TFAP4, MACROH2A1, TWF1, MDFIC, FOXO3, IVNS1ABP, TTR, CGNL1, SYNM, ATP13A2, COMMD10, MBOAT2, DCTD, PTK2, MRPS35, MCOLN2, METTL13, ZBTB3, SMAD3, ALDH3A2, CCDC102A, MUTYH, DELE1, CDKN1C, PPIE, MMAB, HIPK2, SPOCK1, G3BP2, OSBPL10, ATP5MC1, RGS2, CDC50B, DOK4, FAM234B, SERHL2, MSR1, TRIP6, RPIA, ZMYND8, STX2, GPN2, LDAF1, ELF5, SWAP70, TMEM45A, ARHGEF10, PRKX, TMEM98, GJA1, DCP1A, TBC1D2B, IGF1, BRD8, C19orf12, GSTM3, STEAP3, SLCO2B1, CMTM7, FOXD1, TRIM4, NRDC, OCEL1, ZNF608, GNB1, COL28A1, PPP1R1B, GRAMD1A, PHF2, CCN2, FOXC1, PPP2R2B, SLC39A11, PIGB, RRM1, PKNOX1, EDN2, DCN, PCGF5, GADD45G, RBM17, ABR, AP1G2, TBL1XR1, DDX28, ENOX2, BCAR3, ACOT4, HMGN1, PXMP4, FAM20B, SCIN, BNIP3L, TAF12, ATF1, CSTF2T, ZNF777, PPDPF, SV2A, SH2D4A, STIP1, SGK3, MAPK1, GBA3, CKAP4, BAIAP2L1, COPZ2, RAC2, USP21, KRT19, DUT, CITED2, CLMN, FSCN1, SLC66A2, ST7, SHANK2, HDHD2, PMF1, DUSP23, MTHFD2, SLC16A9, CASP6, ADGRL2, ZNHIT3, FAM177A1, BTN3A2, TM4SF18, FTH1, KLHL35, MYOF, MOSPD3, SDHC, THOC6, ARFGEF2, PPTC7, SCPEP1, PTP4A2, FAM117B, CYFIP2, ETNK1, NR1D2, SGCE, GATD3, DUSP11, GAS1, E2F1, RAB31, ANKRD6, EPS8L1, JMY, SORL1, RNF144B, WDR47, SMAGP, MEX3B, KLHL2, SMYD3, KIF1A, RYK, RBP7, RAB20, CITED4, MAPK8IP2, PAPSS1, KLHL8, DCLRE1A, MESP1, LRMDA, FERMT1, CRACD, C3orf70, SP110, ZNF395, RPL32, GNG7, HOMER2, MYO5B, SAXO5, ZBTB5, TSEN2, MRPS26, PITX2, DNAJC19, HOPX, PDCD5, EEF1A2, ENDOG, ANKDD1A, DUSP22, MT1H, ADGRG1, RAVER2, YWHAZ, MCM4, CAMK2D, CD6, TOMM34, POLG, ABHD12, FTO, BCL2L1, SLC26A2, AHCTF1, CASP3, SLC45A3, C9orf152, FSAF1, GOLGB1, PPP1R9A, IKZF2, CCDC91, VPS13A, FCMR, NPM2, SQLE, CLASP1, PPP1CB, STARD3NL, CPNE1, PLA2G4F, ACOT11, PRRG4, SMARCE1, FUNDC1, BBX, TRERF1, LITAF, TRAF3IP2, ADD3, FSTL1, VPS72, FZD9, CBLN2, ACTN2, AK5, TLE6, PIP4K2A, RAB11FIP2, VCX3A, TNS3, MEP1A, SLC26A3, GUF1, TSPAN15, UBXN8, FNBP1L, GMPPB, PAK6, SPR, MKNK1, GSTO1, APOH, CBLC, GGT1, GPN3, PPFIBP2, TPM4, EEF1A1, ZNF519, NEDD4L, ZZZ3, LRRC8A, EDC3, EFNB3, MYBPC1, RCN2, BRIP1, SPATA18, RIPOR1, IPO5, NINJ1, USP1, EIF2B3, ARMH4, CHODL, MYC, SORBS3, EXOC1, B3GNT3, ALCAM, CIART, BIVM, TUBB2B, NR1H4, RSU1, TPD52, DNAJC21, DDC, HAUS4, COQ10A, CDH3, AGR2, ZNF444, ZMIZ1, MINDY1, CD9, ABCB10, DHRS4, LGALS8, MTX3, SNRPN, CSNK2A1, RFWD3, SMOC1, CPLANE1, NFYC, LAMB1, LETMD1, TTC31, LIMK2, PSPC1, ZBTB47, TMTC2, A1CF, PLCB1, MX1, ARHGEF19, UBP1, TMEM9B, CLDN14, UBE2H, TUBA4A, URM1, PLAUR, SMS, ELMOD3, CMPK1, CDH6, PDIA2, ZNF512, CILK1, HOXB13, QTMAN, PRKAG2, RALGDS, TST, NCOR2, CNOT9, APRT, FAIM, ZNF384, ASB9, HACL2, MIB1, RAB18, GOLM1, MOCS1, PARP12, AUTS2, MSX1, CCNL2, KIT, UBQLN1, DAGLA, RTTN, HDDC2, MICAL2, MCRS1, NOP56, ADRB2, CCDC88C, TXNL4A, ACBD3, LARP6, NPY, MED30, KLHL7, CBR4, PARL, LPAR3, GPR137C, ID4, RARG, JDP2, AIDA, JUP, TRMO, RIOX2, KCNN2, ARHGAP20, TCEA3, TFAP2C, ST6GAL1, NANS, IPO7, SDCBP, DTNBP1, ELAC2, OSBPL2, CCNDBP1, CNTN4, LFNG, LRATD2, SCRN1, SLC47A1, MRPL45, ZNF763, ODAM, TMEM69, GLE1, CKB, MAP4K4, ZCCHC17, SMG7, LMBR1, SLC2A12, SYT4, ARID2, ODAD2, CTHRC1, IER5, TMEFF2, ALDH5A1, RDH5, ANKRD52, SREBF1, FXYD3, TRIM36, STX16, SGCB, SRD5A3, PLSCR1, IQCB1, NGEF, NSMCE2, NOAZFP, PSD4, KAZALD1, ZNF217, RRAS2, SLC6A15, VPS37D, FZD6, MRPS10, GRB7, STYK1, UACA, JAGN1, TSKU, MCCC2, RPL26, HNF4G, KMT5B, IGFBP3, ULK3, KCNMA1, HSD3B7, NUS1, BMPR2, CAST, PKIG, POLE3, PUS1, SMC2, TARP, RNF145, TMEM64, NUPR1, RPLP1, PDLIM1, ABHD11, MTHFS, DOCK9, ZNF189, PMP22, NAT10, EIF3H, GABRR3, GTF3C4, RIOK3, SPSB1, SLC60A1, ZNF358, HOMER3, CARD10, PDCL, PRPSAP1, RAB3B, CHCHD7, ALPL, ATP6V1C2, AP2B1, LPGAT1, TBC1D10B, GIN1, LRRN1, KLHL12, PRKAR1B, ECHDC3, C1orf116, TRIM2, PIP4P2, MRPS22, SLC24A1, RIMS3, RPS26, TMTC4, SFTPD, CDKN2C, HES2, ERRFI1, PDE6B, TNPO2, CSE1L, HES1, BRPF3, LRRC37A, ALDH7A1, MAT2B, CRTC3, SRGAP3, RPE, MRPS27, ARRDC1, ZSWIM4, MYO1A, TOR1AIP1, ASRGL1, BORCS7, WASF2, C1orf21, CRTAP, SEMA4D, S100A6, ZNF277, POU5F1, TMEM266, ZNF789, RPS6KA5, PACSIN3, SMPDL3A, CIB2, PFDN1, ZC3H15, ASS1, P3H2, S100A13, FGD3, SERGEF, CD163L1, NFIC, PITPNA, PODXL, GC, PMEPA1, WWC1, SELENON, CEBPD, PDZK1IP1, HNRNPD, CNTFR, DLL3, CANT1, STARD10, CDK5RAP1, ADORA2B, TADA2B, FOXL2, PPIA, FLNC, PRICKLE2, PGC, ZNF385B, RFX7, TMEM185B, MRPL35, NFIB, AQP3, KDM3B, CXCL13, TACO1, RTN1, SRPK2, BIK, SGSM1, CMIP, HDAC11, ARHGAP15, ATP6V1E2, RSRC1, MATR3, EFNB2, CPT1C, RNF20, WDR70, CPS1, ARL4A, MFSD6L, RASSF5, RAP1GAP, MYH14, TRAF5, GRHL2, MYL5, NSUN4, PLEKHF2, SOCS2, PRR16, CLTA, ZNF32, NUP93, ZNF24, APOD, MAP2K5, ENPEP, CHMP6, NFASC, SNURF, SERPINH1, KLK15, ERP27, NACA, TACSTD2, UBE2L6, RASD2, RNASEH2B, LAD1, ZNF148
Column: oncotarget-08-30328-s002.xlsx-SI03_ChIPSeq_H3K9me_KDM3A-Pathway_within_1408_H3K9ME_Geneset

Genes (81): TFAP2A, PKM, RBPJ, PTBP1, S1PR3, TRIM41, DPY30, WDR5, HDAC2, GATA4, RPS6KA3, SMARCA4, NFYA, SYVN1, NUPR1, KLF4, AR, NFE2L2, PRKAR1A, KRAS, CDK5, MAPK1, BMP4, PRKCI, MAPK8, PNPT1, ADORA2A, NCOA3, SMARCE1, HDAC4, KDM5B, NOTCH1, AKT1, REL, URI1, NR3C1, ATF6, SHC1, SRF, IGF1R, TP53, ELK1, ATF1, ATR, HDAC6, ZBTB17, HIF1A, RLIM, SNAI1, WT1, REV1, NR1H3, IL6, BACH1, TREM1, DESI2, DDX17, RUVBL1, SPTAN1, OSGIN1, ROCK1, BMP10, MYC, EGFR, SBDS, FGF8, TASP1, PRKCD, PIM2, PGR, YY1, CXCL12, ADAM10, BMPR2, ZEB2, CDCA2, CEBPB, ZBTB7A, BAG1, RXRA, CIP2A
Column: oncotarget-08-30328-s002.xlsx-SI06_Regulator_Analysis-Upstream_Regulator

Paper: PMC5444746 (part 2 of 2)
